Source: Rummagene, which extracts columns of genes from supplementary tables. Genes are given as human symbols even where the study used another organism, and not in the table's order.

Genes (71): ADCK1, ALG10B, ARRDC1, BANK1, BBX, BSX, BTRC, BUB3, BUD13, CA10, CCSER1, CDC25C, CHCHD3, CSMD2, CUL9, DAB1, DPYD, DRD2, EGR2, ERC2, FADS1, FBXL12, FOXP1, FOXP2, FTO, GNAO1, GRM5, HSD17B12, IL20RB, KCNJ12, KMT2A, KSR2, LCORL, LMAN2, MAD1L1, MAP2, MAPT, MAX, MBOAT2, METTL15, MLLT10, MMAB, NOVA1, NR4A2, PAM, PAX8, PDE4B, PER1, PNRC1, PPP1R3B, PPP2R3A, PRKCB, PRKG2, PTPRJ, RBFOX1, RTN1, SACK1B, SCAND3, SCN1A, SEMA6D, SGCZ, SHISA6, SLC6A3, SLC8A1, SPOPL, TCF4, TRPC6, TRPC7, VRK2, YWHAB, ZBTB9
Column: Table_1.docx-0-Nearest_Gene
Caption: 34,184 cases/305,742 controls. Details of individual association estimates for sleep duration are illustrated in **Supplementary Tables 1**  Click here for additional data file

Genes (7): CAMTA1, FTO, JHY, KANSL1, MPZL2, PAX8, RAB3C
Column: Table_1.docx-1-Nearest_Gene
Caption: 34,184 cases/305,742 controls. Details of individual association estimates for sleep duration are illustrated in **Supplementary Tables 1**  Click here for additional data file

Genes (26): ADCY2, CSMD2, DPYD, FOXP2, GNAO1, HCRTR2, LAMA2, LMOD1, MAD1L1, METTL15, MGAT3, PAM, PAX8, PCMTD1, PDE4B, PTPRJ, RASGEF1B, RBM5, SEMA6D, SHISA6, SLC39A8, SMAD5, TCF4, USP49, VRK2, ZSCAN12
Column: Table_1.docx-2-Nearest_Gene
Caption: 34,184 cases/305,742 controls. Details of individual association estimates for sleep duration are illustrated in **Supplementary Tables 1**  Click here for additional data file

Genes (104): AGBL4, AKAP6, AOPEP, ARHGAP10, ARNT2, ASAH1, ATXN1, CAMK2D, CAND2, CASQ2, CASZ1, CAV1, CDK6, CDKN1A, CEP68, CFL2, CGA, CREB5, CUL4A, CYTH1, DGKB, DPF3, EPHA3, ERBB4, FBRSL1, FBXO32, FGF5, FRMD4B, GATA4, GCOM1, GJA5, GMCL1, GNB4, GTF2I, GYPC, HAND2, HCN4, HERC1, HIP1R, HSF2, HSPG2, IGF1R, IRF2BPL, KCND3, KCNH2, KCNJ5, KCNN2, KCNN3, KDM1B, KIF3C, LHX3, LRIG1, LRMDA, LRRC10, MEX3C, MYH6, MYO18B, MYOCD, NACA, NAV2, NEURL1, NKX2-5, NR3C1, NUCKS1, OPN1SW, PHLDA1, PHLDB2, PITX2, PKP2, PPFIA4, PPP2R3A, PTK2, RBM20, REEP1, REEP3, RPL3L, SCMH1, SCN10A, SIRT1, SLC27A6, SLC35F1, SLC9B1, SLIT3, SMAD7, SORL1, SPATS2L, SSPN, SYNE2, SYNPO2L, TBX5, THRB, TNFSF12, TTN, TUBA8, USP34, UST, WIPF1, WNT3, WNT8A, XPO7, XXYLT1, YWHAE, ZFHX3, ZPBP2
Column: Table_1.docx-33-Nearest_Gene
Caption: 34,184 cases/305,742 controls. Details of individual association estimates for sleep duration are illustrated in **Supplementary Tables 1**  Click here for additional data file

Genes (10): ABO, ATXN2, BAG3, CDKN1A, CELSR2, FTO, KLHL3, LPA, PITX2, SYNPO2L
Column: Table_1.docx-35-Nearest_Gene
Caption: 34,184 cases/305,742 controls. Details of individual association estimates for sleep duration are illustrated in **Supplementary Tables 1**  Click here for additional data file

Paper: PMC7943616
